Paper: PMC8270845 (part 6 of 7)
Gene lists read by software from the paper's tables and supplementary files (Rummagene). Names were converted to human gene symbols, whatever the organism studied; row order is not kept.

Column: 401_2021_2322_MOESM3_ESM.xlsx-Tab_7-Unnamed_18
Caption: Supplementary file3 (XLSX 1109 KB)
Genes (785): ERMP1, GABARAP, SPP1, RPL37, APOD, CLK1, PRKCSH, EIF4A2, RPL11, CARNS1, FAM177A1, BNIP3L, RAB40B, FAU, TUBA1B, ZDHHC17, ATP6V1E1, RPL24, RPS4X, PRMT2, LRRC8D, IST1, GET1, HHIP, TMBIM1, UCHL1, MPDZ, ARF1, PLEKHB1, NPM1, RPL23A, CDH19, QDPR, RPL17, PLIN3, LGI3, CBR1, ATP5F1E, TOMM7, DYNLL1, DBI, NDRG2, VAMP2, PTMA, LUC7L3, INSIG1, LIPE, MIGA1, PSAP, RPS23, BTF3, TMED4, SLAIN1, SIRPA, RAC1, RAB7A, TERF2IP, SLC22A17, RPL19, IFNGR1, AMOTL2, KCNJ10, SURF4, OAZ1, HSPA5, AHCYL1, PEA15, PLEKHA6, MAP6D1, ATP6AP2, MTUS1, PFN1, EPB41L2, SERF2, LIFR, DSTN, C1orf198, GOLGA7, SLC11A2, CYP7B1, TPP1, YWHAE, SLCO1A2, GLDN, UBL3, CALR, ZNF345, SEC62, FAM171A1, MAN2A2, RPS13, TMEM151A, SOD1, BEX3, IRS2, SSR1, TXNIP, ROGDI, MT-CO3, LRRC8B, ACTG1, CDC42, RPLP1, PLLP, SELENOW, FTH1, HMGB1, MYRF, TMEM144, ATP9A, S100B, HHATL, WBP2, NUCKS1, PTEN, CD9, SCARB2, RPL37A, HSD17B12, COXFA4, ARL6IP5, MAP1B, RASSF2, RPL10A, ARL8A, RPL13A, RTL8C, EPB41L3, TPT1, COX8A, AP2B1, RTKN, CD164, TOMM20, NACA, FGF1, DYNC1H1, CDKN1C, RPL27A, RAP1A, UNC5B, RPL28, CRYAB, PREX1, H3-3A, ANLN, CHCHD3, BAIAP2L1, FAM107B, SH3BP5, DPYSL2, LARP6, RPL3, B2M, MEGF10, TBCA, CYB5R3, MAPK8IP1, GJB1, PPP2R1A, RPL18A, TMCC3, TTYH1, SCG5, HSPA2, SRP14, FDFT1, HNRNPK, CDK17, NDFIP2, RPS28, LHPP, HECTD1, TMSB4X, OPALIN, UFL1, NACA2, KLK6, PCDH17, CLTA, RGS7, CD47, PMP22, GDI2, ABHD6, PPP2CB, MTMR10, ATP2A2, MEGF9, ENO1, PPA1, PUM1, RPS17, MTDH, CXXC5, VCP, RAB2A, NRBP2, GNAS, GDI1, FNTA, MFSD6, TXNRD1, UGT8, RPL39, BEX4, UQCR11, TMED7, DHCR24, TF, RPS3, TPPP, RPS5, RAB3GAP2, RPL23, MID1IP1, SOX8, PLXNB1, SNRPN, RPL35A, CTSD, TIMP2, CSDE1, HSPA8, RPL7A, RPL7, SNX6, ADIPOR2, LIPA, TUBB2B, TPD52, TMX2, SYPL1, MT-CYB, JUND, COMT, BACE1, LARP1, TYRO3, YWHAQ, SLC6A1, XPO5, RNF141, RPS25, SON, FAXDC2, PSAT1, SLC31A2, RPL22, SPARC, FIS1, ENPP4, MDGA2, ERMN, SLC1A3, MOG, MPC1, RPL29, SERPINI1, CDKN1B, FGFR2, CDC50A, BOK, PAFAH1B2, SELENOT, GPRC5B, RPS9, PRKAR1A, RAB4B, DNAJB6, RPL15, CALM1, SLC48A1, SPTLC2, TMEM245, RPLP2, DNER, VPS35, DNAJA1, USP31, LANCL1, RPLP0, ITGB8, SEMA4D, POLR2I, MYLK, APBB1, CLCN4, ARL8B, CAP1, SPOCK1, TSC22D4, RHOB, TPPP3, SOX10, SUN2, PPIA, ATP6V0E2, SREBF1, PARP1, RPL36AL, PAPSS1, SHISA4, SUMO2, BLTP1, CSRP1, RGCC, MOBP, GATM, PTGDS, RPS10, GDE1, TMEM106B, RNASE1, ENPP6, SVIP, ABCD3, SLC6A8, CIRBP, ENOPH1, RPS6, ATP1A1, RPS8, TMEM87A, RIF1, WAC, PJA2, ITGB1, FBXO7, SPTLC1, ARPC5, RPS27, SFRP1, SCCPDH, STMN1, NPC1, VXN, REEP3, GAPDH, SCD, IPO13, YWHAZ, SGCB, COPA, TUBA1A, SLC27A4, EID1, MT3, ST13, PLEKHB2, RBFOX2, NICOL1, GJC2, RPL31, PCBP1, SARAF, RPL21, LAMP2, FAAH, SKP1, RPS15A, HNRNPU, RHOG, DNAJC6, RPS21, PSMC2, YWHAB, FEZ1, ASAH1, WDR83OS, EIF1AX, KTN1, YIPF4, PLAAT3, GUK1, CLIC4, CSE1L, WIPF1, SORL1, DDX5, ATXN10, TKT, DYNLRB1, SYT11, PRDX1, CNDP1, FADS1, ACSL1, SERINC3, CTNNA1, RPL36, ABHD17B, ENDOD1, NHSL2, TGOLN2, SNCA, GSPT1, CDK2AP1, GRHPR, NIPA1, VAMP3, HSP90AB1, RPS29, KIAA0930, FSCN1, CNDP2, ZDHHC20, LLGL1, STAG2, NPC2, APLP1, RPS7, SEMA4C, CFL2, RDH11, MARCKSL1, EVI2A, CACNA2D3, SQSTM1, TMED2, HP1BP3, ADARB2, PGRMC1, PCBP4, EDIL3, FA2H, SLC30A9, RETREG1, GPM6B, CD81, PPP1R14A, JAM3, OLIG2, ABCA8, HNRNPDL, RPL14, STXBP3, SEC11C, PTN, SYNGR2, DHFR, FOLH1, COX4I1, RPL32, EIF4H, GSN, PAQR8, PPP2CA, SERINC1, SLC38A2, SF3B1, CFL1, HAPLN2, SLC35A5, THBS2, TMEM123, CKB, LTAP1, SPART, EIF1, TMEM125, MT-ND1, ATP5PB, TMEM59, SEMA4B, DYNC1I2, NDUFB5, GRM3, SEMA6A, NCSTN, MAGT1, NENF, DDX17, UBC, ARL6IP1, CLCN3, GNAI1, ITPK1, GALC, RPL18, RPS27A, EFHD1, SC5D, TMEM41B, RPL5, RPS12, TSPAN15, RPS3A, CLSTN1, PHYHIPL, PAQR6, CTSF, PTPRF, RHOU, CPD, UBA52, TMBIM6, RHOBTB3, PREPL, ADGB, UBXN4, PTGES3, HACD2, RPL10, PLP1, S1PR5, PDIA3, BPNT2, PRNP, ATP5ME, UBQLN1, MSMO1, GLTP, TTYH2, KDM5B, DIPK2A, MAG, NECAB1, TUBB4A, CALM2, BCL2L14, C11orf58, DDR1, HNRNPA1, TMEM9B, RPL41, OCIAD1, PTP4A2, GALNT15, RPL8, B3GAT1, SORT1, MBP, COX7C, DEGS1, RPL35, ITGAV, MAP7D1, HSP90AA1, MOSPD2, NDUFS7, ATP5MC2, SFT2D1, CAMK2N1, XRCC5, TAX1BP1, MIF, TECR, SRSF11, C18orf32, ATP6V0E1, CLDND1, CHCHD2, OMG, RDX, USP22, AMBRA1, NBR1, MRFAP1, KIF5C, SAR1B, C1orf122, BEST1, LDLRAD4, MT-ND2, SMARCA5, PABPC1, IRF2BP2, CLTC, PAQR4, RPS24, UBB, UBA1, MOB3B, RPL38, ABI2, CLPTM1, CLU, SPOCK3, FAIM2, EEF1A1, APP, RTN1, RPS16, SLC44A2, TMEM150C, CRBN, HINT1, ANKH, CLDN11, GNA12, BZW1, SMOC1, CERS2, HSPA1A, LITAF, CDC42EP1, TMEM50A, CANX, SELENOF, KPNB1, ACTB, GPR37, NCAM1, RPS18, MAT2A, CAPNS1, ATP6V0B, RFFL, MAL, RPS19, VAPA, RNF130, CD63, EIF2S2, REEP5, RPS2, SIRT2, KDSR, ARGLU1, HNRNPC, HSP90B1, COX6A1, SRSF5, TMEM230, SBDS, PRR18, RTN3, PIGT, PRRG1, GABARAPL2, RAB10, RPL26, AMD1, GNPTG, IGSF8, MT-ATP6, HEPACAM, ARPP19, MAMDC2, RPS15, ARMC9, SEMA3B, RPL36A, PEDS1, ATP1B1, TMA7, SPCS2, TUFM, PLPP2, RHOA, COL9A2, NDRG1, RPS26, ELOVL5, RTN4, PDK4, RPL27, ZCCHC24, CCNI, NKX6-2, MAPRE2, SFPQ, MTCH1, TALDO1, SLC6A9, NBEAL1, GLUL, ATP8A1, SELENOP, RPS14, RPL30, TNFRSF21, EEIG1, ATF4, PEBP1, PLS3, HNRNPA2B1, LGALS3BP, NDFIP1, PADI2, NAP1L1, CYP27A1, RNF13, ZDHHC9, DST, TMEM98, OLIG1, HNRNPA3, PRKACB, CADM4, RPS20, SPCS1, BHLHE41, LPAR1, ABCA3, RPS11, ADAMTS4, RPL4, SQLE, HACD3, C12orf76, RPL34, CA2, MORF4L2, DAPK1, ABHD17A, TMTC4, IL6ST, PCMT1, DAZAP2, NIPAL3, ENPP2, GNAI2, SCD5, RUFY3, FTL, H3-3B, PMP2, PLPP3, CAPRIN1, RNASEK, KLHL20, FAR1, SET, IDI1, BIN1, PAIP2, ARHGEF2, UBE4A, HTRA1, C5orf34, OAZ2, RNH1, LAMP1, STMN4, RPSA, PPDPF, CXADR, SGPP1, PACC1, EIF4G2, HMGN2, MAGEH1, RSF1, EMC10, CMTM5, ATP6AP1, CNP, DNAJB2, TRAM1, TBCB, GXYLT2, MT-ND4, ELOVL1, TMED10, CNTN2, MXI1, RALGDS, AMER2, NINJ2, MATR3, TSPAN3, TM9SF3, ALCAM, RPL13, PTTG1IP, VWA1, CPM, S100A1, AIF1L, SRP9, ACSL3, ABCA2, CHADL, LMBRD1, EPHX1, SCOC, TJP2, HIGD1A, C21orf91, PLEKHA7, SLC12A2, MORF4L1, UQCRB

Column: 401_2021_2322_MOESM3_ESM.xlsx-Tab_7-Unnamed_24
Caption: Supplementary file3 (XLSX 1109 KB)
Genes (1394): JAKMIP2, DICER1, MAGI2, PTPRM, SLC22A23, ZNF483, EVL, FRMD5, FAM13C, SMARCA4, UBE2E2, BIRC6, WDPCP, DOCK5, PABPN1, GNB5, SETD2, GTF2I, ESYT2, ZNF536, IFT88, TRPV3, ABCA8, PKN2, RCAN2, MBNL2, ELOC, PIAS2, POGZ, TLK2, AIG1, PHLPP1, ARIH2, LRRC63, ELMOD3, DOCK9, NAV1, CD47, TDRD3, SNX14, NEGR1, HERC2, ANKRD44, HECTD4, QKI, NDFIP1, TFCP2, KLF7, ASCC1, FRMD4A, MED27, LIFR, CUX1, LRBA, ATXN7L1, ARGLU1, SPOCK3, SORL1, SERPINI1, TMCC2, SESTD1, DIS3L, AGAP1, DOCK1, GRIA2, LCOR, AFF4, ENOSF1, MAGI1, FBXO7, SPPL3, TMEM165, USP48, MED13, IMMP2L, LRRC1, PIK3C2A, GJC2, ELMOD1, LPIN1, UBE2K, SLC23A2, KMT5C, MAPK8IP3, ATP11B, HDAC4, RNF220, PCCA, AHCYL2, GATAD2B, MYO9B, PPP2R2A, CNNM2, RTN4, DNM1L, PLEKHA6, CARNS1, SPATA6, ZMYND8, POLR2F, ZNF532, SFMBT2, CALN1, WIPF1, TRA2A, RBM6, PACS2, ITGA2, HES2, SYNDIG1, PLEKHM3, MACF1, THADA, GRM3, TMC7, CAPZB, KATNBL1, STAT3, TFDP2, ABL1, MICU2, ZNF608, SON, TMEM63A, CEP85L, MGAT5, HELZ, SYNJ2, MDGA2, ADAMTSL3, PARD3B, HINFP, SSBP2, SGCD, PIGH, TULP4, FAM135A, ASH1L, GALNT15, KMT2A, ARHGAP5, SESN1, TBL1X, PRR5L, NF1, SMARCC1, TMEM184B, DOCK4, GPR137C, BRAF, CRBN, SPAG9, CPEB2, ACSBG1, SGPP1, MBNL1, ARHGAP17, RAD51B, PHACTR4, CENPP, ANKRD13C, IGF1R, NCOA2, TOGARAM1, POLK, PTPN4, PRSS27, AFF1, GPHN, GPI, NFIX, GSTK1, NKTR, SETD5, ZBTB7A, YIPF6, TTLL7, CHD6, ARIH1, LSAMP, SRGAP1, UBR7, FBXO32, MAP3K13, SNX1, FSTL5, PLD5, PHTF2, CHKA, GRB10, S100B, RAPGEF5, FBXL20, ZMYM2, ATP1A1, SPAG16, STAT2, ABCB9, MYO1E, ATL1, BTBD7, PUM2, ERGIC1, CCDC91, ALDH7A1, ANK2, PRKDC, FBLIM1, EIF2B3, HHATL, RANBP17, AGBL4, PRKCA, CDH20, QTMAN, APC, NRXN3, MYO6, PNISR, TRIM44, HECW2, DENND1A, DAAM2, ZFR, DNAJC6, PRKN, ACYP2, CCSER2, ASPA, CARHSP1, PTPRA, TNRC6A, ERC2, SLC4A8, STAT5B, ARAP2, AGO2, MTSS1, SHTN1, DNAJB14, GIGYF2, CLEC16A, CDK13, SOS1, RELCH, MYH7B, CAMTA1, LARGE1, PGAP1, NALCN, CCDC171, BRMS1L, NAV3, PSD3, SRGAP3, WDR20, PIBF1, CHCHD3, HIP1R, DOCK3, RSRP1, ASXL1, PHACTR3, STX8, DIP2C, STXBP6, TBC1D5, PCCB, MT3, RNF115, SH3RF1, CNKSR3, SLC9A9, AGO3, SPATS2L, BTBD9, ERBB4, ELOVL7, EPB41L3, MFSD11, ATP9B, ACAP2, SPECC1, CTBP2, FOXP1, PLD1, WASHC4, DMXL1, NCKAP5, ARFGEF1, ZDHHC14, NKAIN2, ADGRB3, TMCC1, RAB6A, KAT6B, MYCBP2, PTPRE, SMYD3, NBPF11, CDC27, RAP1A, HECTD1, GRID2, TTC14, MAN2A2, PALS1, AK9, SLC5A11, YPEL2, TSPAN5, UBR1, PPP1R12A, ECPAS, AHI1, CDH8, SLC13A3, PPFIBP1, TAX1BP1, RALGAPA1, GLG1, NEO1, PAPSS1, ARHGAP26, APBB2, PIGU, FAM107B, INTS10, GNB1, TMEM132D, SSBP3, ABHD17A, TBC1D15, FOXJ3, INTS6, WDR59, AKAP10, FAM124A, BEST1, RBFOX1, NIPSNAP2, CREBRF, GNAQ, PRKCE, AFMID, CAMKMT, FOXO3, NCOA1, PLIN3, CPEB4, ARID5B, MKLN1, PPM1H, ZNF230, TRIP12, TRIO, SEMA4D, IST1, TUT4, FRYL, LMBRD1, SEMA5A, RASGRF2, MYO5A, GRID1, ANKRD28, REV1, ENOX1, BPTF, KCTD3, NDE1, USP14, C8orf34, SLTM, SKIC3, WIPF2, EXOC4, PRKACB, TTLL5, GLTP, NIPBL, UNC5C, DENND4A, LARP1, CEP128, ZNF518A, RPRD1A, TLE4, CPD, CUEDC1, PPP2R3A, CASK, FAF1, PAFAH1B2, SLC24A2, SYTL2, PRRC2C, RAB40B, PKD2, RALGPS1, KIF13A, NCAM1, EFCAB11, KLHL32, TUBD1, MCF2L2, MBD5, NSD1, RUFY2, CTNNA2, ZRANB3, MLLT10, DYNC1LI2, PIK3C2B, FOXN2, TRAPPC9, CBFA2T2, DSCAML1, PPP1R16B, DAB1, SMURF1, RYBP, SCMH1, AIDA, CACNA1A, GSPT1, FERMT2, FTO, LRCH3, SPATA13, OGDH, IL1RAPL1, AKAP6, GAB2, ACACA, TNPO1, PTPRK, NRBP2, C2CD3, USO1, TET3, TSPAN15, ARL15, LONP2, ADGRL3, SLAIN1, OSBPL1A, COMMD1, DST, MTUS1, NRDC, RASSF2, KIF6, MEGF9, AP1G1, HIVEP3, PXK, UBE2B, TOP1, PIK3R1, PIGM, DGLUCY, R3HDM2, MMS22L, RBBP5, WDR7, FGD4, DNMT3A, CYP7B1, AP2A1, HYCC2, EXOC7, EIF3B, ELL2, SLC12A6, CACNB2, FUT8, LUC7L3, RNF130, CNOT4, ARID1B, FLNB, EVI5, SPATS2, PTPRS, RFTN2, PPP2R2C, COPA, EHBP1, HDAC8, ZBTB16, MTMR7, DPF3, BRWD1, GATM, ENPP6, DCAF10, RIMS2, SREBF2, TNRC6B, NT5DC1, UBXN2A, LDB3, LMF1, SPG11, KDM4C, KCTD8, KANSL1, ADIPOR2, IRS2, SLC25A26, SCFD2, CCNI, NBEA, CEP350, KLHL42, SPTLC2, SEC14L5, RABGAP1L, FER, CMIP, TRIM33, RPS6KA5, TRPM7, ARB2A, CERCAM, ZNF451, ITGAV, AGTPBP1, NR3C1, CEP63, PIGN, ZNF644, ARFGEF2, ZSWIM5, DDX5, MDM4, SLC25A13, SAMD4B, IFT22, CPQ, ROCK2, CEP83, APPBP2, PTBP2, CSTPP1, ZNF704, CORO2B, PHIP, CLIP4, TECPR2, ABCD4, IFT172, ABTB2, CYFIP2, HOOK3, TAOK3, LRRC8D, DMD, RAB3GAP1, NXPE3, GNG7, GOLM2, MAP1B, TMEM245, MIGA1, PSEN1, SENP6, ANKH, CLIP1, PPM1B, PSME4, RAI14, SHPRH, MAP3K2, LGR5, FAM171A1, WWOX, TAF15, IGSF11, RNPS1, TFEB, FBN1, RBM26, PAQR8, AGFG1, MYO9A, TRPM3, ZCCHC7, FBXL7, MAPK1, ZNF280D, MYLK, ZDHHC17, INVS, TNPO3, TTC28, SYNE1, CCDC88A, PTPN11, DAP3, SANBR, CAMK1D, DPYSL5, COG5, AGPAT4, SLC25A29, DENND5B, EPB41L2, CSNK1A1, CDC42BPA, HYDIN, KMT5B, DPYD, AAK1, HIPK2, PRPF8, WNK1, KIDINS220, FOXK1, CDK6, CDK18, BBX, LANCL1, PPP1R21, MZT2A, DHCR24, EIF4G3, RILPL1, PHC3, ZNF148, MATR3, ETFA, MARK4, UTY, SDCCAG8, MAPK10, CHD2, OS9, CHD7, MED13L, GPSM2, SCAF11, MPDZ, CECR2, PPP6R3, CACNA2D1, AP1S3, PA2G4, SPIDR, ARID1A, XYLT1, FARS2, USP40, OTUD7B, TF, MCCC1, STRN, CCNY, FHIT, STRN3, CARF, SEC23A, PAN3, NCAM2, TCF4, FAM222B, ARID2, APBA2, ZNF652, KIAA1958, SEMA3C, LSS, PHC2, RORA, ATP8A1, COLGALT2, GPBP1, GPC5, MAP2K5, PHF14, BICD1, ZNF454, EPHB1, WDR70, FNBP4, SIPA1L3, SIK2, ATM, KIAA1328, ST6GALNAC3, TOM1L2, UBE4A, MKRN3, PAAF1, ZNF189, ARHGEF2, GINM1, LSM14A, EVI5L, NUMB, HDLBP, CBFB, MTCH1, NCOR1, MPRIP, UGT8, ZNF791, KAT6A, RNF149, GATAD1, GTF2H2, NT5C2, ZNF345, LRP1B, OSBPL9, ARHGEF7, ZRANB2, DTNB, KIAA1755, OSBP2, ATXN10, AP2B1, EYS, DNAJC7, RAB2A, FBXL17, GAB1, ACER3, CFLAR, RAP1GDS1, TRPC4AP, XRN1, SMG1, HDAC9, ZNF106, SRSF5, MTMR3, SBF2, FKBP5, LRRFIP2, VPS13C, AK5, ACTN4, SQLE, FAM120B, KMT2E, DIS3L2, TJP1, COBL, ST3GAL5, ERBB3, UVRAG, ERBIN, PKP4, BMPR2, EIF3M, MAP7D1, PSMC6, AKAP9, ABCA2, NAPEPLD, SORCS2, KIAA0586, CCDC7, KANK4, TYRO3, DLC1, KLHL24, TMEM135, SNX29, SLC60A2, GANC, TP53, PLEKHA5, ATP9A, KDM2B, NFATC3, C9orf85, ATG13, BCL2L2-PABPN1, CACNB4, EXT1, STK39, PPP2CB, BLTP1, MLLT6, NECAB1, CRADD, ERC1, RTTN, MINDY2, SRRM1, PDE1A, LGR4, UBE2H, UBE4B, ANKRD17, ANLN, SHROOM1, CDK19, PREX2, MAN2A1, ATP11A, RERE, MXI1, EML1, ZMYM4, MEGF10, MARK3, HS3ST5, DHRSX, NSMCE2, TENT2, NUAK1, MAT2A, AVL9, CYRIB, UBE2D3, BACH2, NOVA1, BTBD3, URI1, PCM1, MICU1, IQCJ-SCHIP1, AASS, TNS1, BABAM2, FYN, ELF1, PDE4D, ZDHHC20, USP31, TTLL11, ZNF397, STAG2, FOXN3, SASH1, ATG4C, PTK2, FMNL2, RYR2, FARP2, VAPA, DIAPH2, RABGAP1, VMP1, ZBTB20, PAFAH1B1, MFF, PPP2R5E, TTC7A, ITFG1, MAML3, RICTOR, PCGF5, GALNT13, FBXO11, MEIS2, SH3GL3, PDZD2, KDM2A, SNX9, PPP6R2, DENND5A, FA2H, PNPT1, SPIN1, NEMF, MGA, PHACTR1, MVB12B, WSB1, LIMCH1, NSD3, USP22, STK3, GARNL3, RASAL2, ALCAM, PPP2R3C, PBRM1, SECISBP2L, MSRA, PICALM, WDFY3, MBOAT2, ANKS1B, HP1BP3, COL9A2, MSI2, SUPT3H, PHF20, KIF2A, FEZ1, ATG10, SNX24, JAM3, VPS8, CTTNBP2, SH3KBP1, CERT1, SLC35D2, LMNTD1, UBE2R2, SPART, ZBTB44, SEC24B, TNKS, EML2, ICA1L, TBC1D12, NPEPPS, MSL1, NAP1L4, PDE4DIP, OTUD7A, PRKCZ, ATG7, HNRNPM, ZNF292, TMEM87A, ACTN2, SMG6, ROBO1, ATG2A, DCC, ENTREP3, KIF21A, LIMS1, NLK, EEPD1, IQGAP1, EFR3B, NAP1L1, STOX2, FAM168A, CHD1L, MAP4K5, PTPRF, ATF7IP, DYNC1I1, FOLH1, BACE1, HBS1L, RUFY3, SEC31A, LCORL, IBTK, ZFYVE16, VPS53, PDE1C, ATP6V0A1, BTRC, NTM, UGGT2, PPP1R12B, ARNT2, NLGN4Y, RPS6KA2, PPP2R2B, MOB3B, PCSK6, NBAS, PDE4B, CREBBP, ADARB2, GSN, FOXO1, MPC1, ACIN1, CADM1, ATRX, C10orf90, ITCH, SLCO3A1, MACROD2, SAMD4A, TLN2, KIF5C, TMC6, SUMF1, EYA3, ITGAL, TRPC1, HNRNPDL, BBS9, ANAPC5, TRIM2, COP1, ATP6V1A, PHKB, FGFR2, TACC2, RC3H2, SAMD12, STAG1, DDX10, S100PBP, RAB30, CXADR, DNM2, NBPF3, CLTC, ESRRG, MGST3, CTNNA3, VWA8, HSD17B4, ATXN2, CSNK2A1, SGIP1, ISG20L2, YIF1B, TANGO6, ABHD6, POMGNT1, TMEM143, ZCCHC24, KMT2C, GTF2IRD1, ZHX3, MTMR2, ROCK1, AK3, USP34, STXBP3, FNBP1, MICAL3, TCF12, TBL1XR1, UFL1, ARFGEF3, PTPRD, EHMT1, PARN, BCAS1, BAZ2B, PCDH9, ARHGEF10, SP140L, FAM222A, CPEB3, RPRD2, FNDC3A, GPATCH8, NBR1, EDIL3, VEZT, GJB1, BICRAL, HMG20B, KIZ, CNTNAP2, NCOA6, TBC1D22A, ADAMTS18, JAZF1, KLHL5, HNRNPD, KRIT1, HNRNPA2B1, CSPP1, PBX1, GLDN, PATJ, SRCIN1, ATP10B, RIN2, EPM2AIP1, PLEKHG1, ATE1, BRCA1, NLRP12, CDK5RAP2, KAZN, DPP6, TLK1, GSK3B, LIPE, SFPQ, RBFOX2, PRKAR2A, ZKSCAN1, PIAS1, DLG1, EVA1C, ARHGAP21, ADCY5, PER3, MBP, NFAT5, ZFAND3, NEK1, MRTFA, PDSS2, NAA25, CNTN2, ATXN1, ZEB2, STPG2, CRTC3, NAALADL2, STAU2, PRUNE2, RIOK3, PLPP1, MAP2K4, MAP4, ACSL4, AOPEP, PDE8A, SYNRG, CLSTN1, FAM53C, PRMT2, GCLC, DYM, MEMO1, USP54, FGF1, TMEM117, NRF1, FAM13B, PCSK7, STRADA, ARID4B, RASGRP3, NBEAL1, DDX17, ADK, MAP4K3, REV3L, RGS7, WDFY2, ZBTB43, TAOK1, PADI2, SLCO1A2, SYT14, ULK2, LPP, TNFRSF21, CCAR1, ST18, KLHL4, FAR1, MEIS1, UBR5, POU2F1, PDS5A, LDLRAD4, TUBGCP2, SGK3, EXOC1, WASHC5, TPD52, NNT, TTC3, ASB3, ELOVL6, RAB11FIP4, KAT2B, ANAPC16, TIA1, P2RX7, MAML2, SLC27A1, CRYZL1, GON4L, SPTBN1, CHD9, NFX1, UBE2D2, PRKCB, SH3PXD2A, CYTH1, DIP2A, ITPKB, HAPLN2, PPP1R9A, CPEB1, HNRNPL, MYO1D, GMDS, NFKB1, SHROOM4, CAMSAP2, SLC35E3, NCOA7, SLC31A1, DTNA, CLIP2, BDP1, FRMD4B, ZNF638, RBPJ, CNTNAP4, ZNF462, HIBCH, NUBPL, ZNF609, CYP27A1, VPS13B, PLCL1, CALD1, FHAD1, UBXN4, TBCK, DYNC1H1, DEPTOR, BCAS3, HIP1, DPH6, SUZ12, DIP2B, PLD3, PHF21A, AP3B1, TBC1D32, PIP4K2A, ASAP1, ABI2, UBA6, BCL2, MITF, GIPC1, KANSL1L, LIPA, XPO1, UBE3C, DNAJC1, SNCA, SLC1A3, CLASRP, RECK, VTI1A, SLC44A1, USP47, PIK3CB, MTMR10, DNM3, SLC39A11, USP9Y, LRRC74B, GRIA4, ARHGAP22, TSGA10, PHLDB1, ATF7, CDKAL1, CCDC30, ZNF708, GPBP1L1, SRSF11, SLC22A15, VRK2, KIF13B, MEF2A, JARID2, RBM39, EP300, TANC2, RNF144A, PUM1, SRSF4, ZZEF1, RAB11FIP3, SGMS1, SH3D19, RHOBTB1, KIAA0232, CLK1, EPS15, USP33, ANKAR, KPNB1, PLS3, SOS2, ELF2, YEATS2, CEP170, COL4A5, WAC, EPN2, KLHL2, GNAS, RTN1, SPIRE1, TMEM192, AKT3, FAM228B, DLGAP1, DIXDC1, CLASP2, TRPS1, CD46, ORC4, CBR4, RAB3GAP2, RASGRF1, PEX5L, EPHB2, DNAJB2, GOLGA4, TMEM144, KDM6A, TESK2, OGA, RAF1, DLG2, ATP2C1, TSTD3P, PI4KA, RGL1, ITSN2, CCDC142, ELP4, RABEP1, SSH2, PEA15, ANKIB1, MOBP, NPAS3, PLA2G4C, SEMA6A, FBXL2, LDLRAD3, SLF2, MAP7, NAV2, XRCC5, MAP4K4, USP32, GRIA3, VPS35L, KANK1, TMCC3, N4BP2L2, MON2, TTC17, RLF, CFAP74, STARD9, PLEKHB2, ZMYND11, HERC4, SCFD1, STX16, NUP107, ANXA4, EPC1, UBR2, DAPK2, SCAPER, PTPRJ, MAPRE2, ABHD12, HACD3, DOCK10, PPARA, ADNP, RNF170, TMEM59, ELMO1, RPL7L1, OSBPL8, GAREM1, ADAMTS4, INSR, VPS13D, KIF1B, R3HDM1, PWWP2A, SRPK2, NAIP, DCUN1D4, PPP1R13L, LPGAT1, NUP155, PIEZO2, ARHGEF3, TMTC2, LRRC4C, SERINC5, PLEKHH1, FDFT1, HERC1, UBE2E1, ADAM10, CHN2, DPP10, CDC14B

Column: 401_2021_2322_MOESM3_ESM.xlsx-Tab_7-Unnamed_30
Caption: Supplementary file3 (XLSX 1109 KB)
Genes (563): RPL13A, GPM6B, SCCPDH, WDFY3, RPL3, ATP1B1, PDE4B, SYT11, SRSF11, RBFOX1, MAPRE2, TERF2IP, VPS13C, CLTC, RPL13, RECK, ARL8A, PTGES3, ZDHHC20, CARNS1, COX4I1, WDPCP, FAM171A1, RPL30, RETREG1, RFTN2, SPTLC2, SERINC3, TOGARAM1, JAKMIP2, PDE4D, IGSF11, SBDS, LHPP, ARHGAP21, SLC38A2, KIDINS220, SGIP1, SRSF5, ZRANB2, SLC1A3, NR3C1, RHOA, EPS15, DIPK1A, FYN, ZEB2, ZDHHC14, CALM1, MT-ATP6, S100B, FTH1, PDK4, FNIP2, RTKN, RAB3GAP2, CTNNA1, TMEM87A, TMEM144, MAP4K5, MIF, RPS17, SPATA13, ANKRD17, RPS9, RPS4X, DNM3, PLEKHB1, UFL1, RPL18, APOD, HMGB1, MAN2A1, UBQLN1, PRKAR1A, TF, GRID1, RPL23A, GLUL, NEGR1, USP31, SLC22A23, AMER2, MOB3B, TRIM33, DENND4A, PRKACB, CALR, ADIPOR2, KLHL20, RPL32, SLC6A1, RPL15, OSBPL1A, RPS3, RPS14, FEZ1, FTL, SRP14, SOD1, RPL41, UNC5B, GRIA2, RPSA, GRIA4, MOBP, LAMP2, CANX, TIMP2, TMEM59, RSF1, MAP4K4, PRMT2, HTRA1, MDGA2, ABHD17B, IRS2, BBX, PIK3R1, FAR1, RPS3A, STAG2, TLE4, PARP1, RPL37A, HNRNPU, DST, SEC62, GNAS, ANKH, SELENOW, DDR1, SEMA6A, RPL24, ATP5MC2, ATP8A1, EPM2AIP1, POGZ, CLCN3, HHATL, PCGF5, RTN1, TXNIP, RPS12, PRNP, FBXO7, COLGALT2, PSAP, DPYSL2, DDX17, GLTP, CLDND1, WSB1, HNRNPDL, MAP7, ATXN10, SLC9A9, ZNF704, SHTN1, RAB2A, CKB, MT3, RPS24, MGAT5, GNAQ, KLK6, MBOAT2, KCTD3, LRRC8B, PIP4K2A, DYNC1I1, RPL31, TBCB, CREB5, WDFY2, DOCK10, STK39, SLC11A2, CFL2, RPS23, RNF144A, ADARB2, PLP1, MEGF9, CMTM5, SLC25A13, RPL26, NACA, SERINC1, SPOCK3, LITAF, PABPC1, WIPF1, UBB, RPL36AL, RPL17, LLGL1, COL4A5, GAPDH, KDM5B, PEA15, TRIP12, RPS6, RSRP1, NCOA1, PRDX1, RPS25, RPL37, PTMA, ARGLU1, ABCA8, MTUS1, KIF5C, DAPK1, BEST1, TMBIM6, TUBA1A, RPS8, NCAM1, KIAA0930, KIZ, LMBRD1, CHCHD2, RNF130, CBR1, CEP170, ERBIN, HSD17B12, ARID1B, ITGAV, UBA52, SELENOP, SLC30A9, RPL21, GPBP1, NNT, NHSL2, SPP1, HSP90AA1, NPAS3, FBXO32, RPL19, TCF4, RNF13, AIDA, ARIH2, LGR5, KMT2A, TMED10, EFHD1, SGMS1, MAT2A, RPS27, DIP2C, RPS19, ADGRB3, PDE1C, RPL28, HSPA8, SPARC, TMSB4X, ST18, CDK6, CNTNAP2, RPS7, ERMN, GATM, ADD3, PAFAH1B2, NEMF, RAB10, HNRNPA1, CPD, RPS13, JAZF1, SLC22A17, ARHGEF7, H3-3A, RPS16, PCSK6, MPDZ, PPDPF, ERMP1, RAB7A, SERF2, MYO5A, NKTR, CYP27A1, ANLN, RPLP0, NCOA7, ELOVL1, ZBTB20, HACD3, PAQR8, MAG, RPL10, TTC17, PLPP3, BCL2, HSD17B4, MORF4L1, HP1BP3, KIF6, RPL11, RNF141, PGRMC1, LIPA, CERS2, HIBCH, MT-ND1, ITGB8, RPL23, PDE1A, SPIN1, FHIT, ARB2A, RPS11, FRYL, CRYAB, RHOB, ZFR, RASGRF1, LCOR, PSD3, RPL36, RPL4, PREX1, PBX1, CNP, CALM2, MAP7D1, HSPA2, AHCYL1, ABCD3, PEBP1, DNAJC1, NKX6-2, ATP6V0A1, RAB30, TGOLN2, RTN4, DPYD, HNRNPA2B1, VPS13D, ACTB, KMT2C, DNAJC6, SLC31A2, EXOC1, ARAP2, SPATA6, RPL36A, MARCKSL1, RPS18, RPS28, SCD5, DAAM2, GPHN, EEF1A1, FBXL17, CLU, KCTD8, RPL8, RHOG, UBC, LTAP1, GNAI2, EIF4A2, ARMC9, CLASP2, LRRC1, ENDOD1, TUBA1B, RPL38, DDX5, SYNJ2, DOCK4, FDFT1, CDKN1C, NDRG1, SPOCK1, RPS10, RPS27A, RPS20, ANAPC5, PIK3C2A, RPS2, TTLL5, APP, ALCAM, TOMM7, MAN2A2, HSP90AB1, ARL6IP5, KCNMB4, WDR7, MYLK, CXADR, CADM1, PPIA, TPT1, BLTP1, TPPP3, RUFY3, GOLGA7, MTURN, RPS15, GABARAP, RPS26, NPC1, HSP90B1, GNA12, RAP1A, PTEN, GPR37, SYPL1, AKT3, FAM107B, DTNA, AIG1, RPL35, ITGA2, MVB12B, ELL2, RPL35A, REEP3, OSBPL9, MEIS1, LIFR, ACTG1, TNKS, SEMA4B, TACC1, HNRNPC, ENPP6, AGO2, DYNLL1, RPL7A, RPL27A, SERINC5, PIAS1, PEX5L, SH3KBP1, SSBP3, SLAIN1, PCDH9, ATP5ME, MAP4K3, CHN2, APLP1, PPP2R2B, VAMP2, ABHD17A, RHOBTB3, CFL1, LRP1B, SESTD1, OTUD7A, C5orf34, BCL2L14, ENPP4, MBNL1, NBEAL1, CACNA2D3, MEGF10, TSC22D4, SCARB2, MAMDC2, EPB41L3, DMXL1, CYP7B1, CD164, RGCC, PNISR, LUC7L3, SORT1, MPC1, TTLL7, RASGRF2, RPS6KA5, C1orf198, CLK1, PLAAT3, CAMK2N1, LGALS3BP, PPP2CB, C10orf90, SLCO1A2, HYDIN, MKLN1, MBNL2, NECAB1, RPL5, MBD5, BOK, RPL34, NRBP2, LONP2, CLDN11, SOX10, DOCK9, FAU, UBE2D3, SLC22A15, RPLP2, CEP350, ABCA3, GAREM1, PPP1R9A, CSDE1, STMN1, OLIG1, MT-CO3, MSI2, CDC50A, PTGDS, RPL22, MAP1B, ARL6IP1, PTP4A2, CD47, SAMD12, MTMR10, PCBP1, HSPA1A, SARAF, EIF1, RTN3, TUBB4A, KIAA1958, PTPRK, SKP1, PRRG1, CCNI, WAC, ATXN1, TBC1D5, SPART, ZNF652, H3-3B, NAP1L1, KTN1, PAPSS1, RPLP1, DICER1, CDH19, ENPP2, ST6GALNAC3, EVI2A, MXI1, MBP, NKAIN2, SERPINI1, MTCH1, PMP22, GNAI1, TNRC6A, DYNC1I2, HBS1L, KLHL24, PLEKHA6, SORL1

Column: 401_2021_2322_MOESM3_ESM.xlsx-Tab_7-Unnamed_36
Caption: Supplementary file3 (XLSX 1109 KB)
Genes (388): CLCN3, GARNL3, PHIP, SLCO3A1, CADM1, RPL5, USP47, RPS19, CNNM2, MT-ATP6, PIK3C2B, SGK1, APBB2, RHOBTB3, STAT3, ZNF704, EFCAB11, PTPN13, ZNF652, KAZN, VMP1, PHLDB1, HS3ST5, KCNMB4, MAP4K4, BICD1, MBNL2, SLC22A23, PUM2, ATP8A1, RBBP5, RFTN2, DOCK5, TACC1, NKX6-2, SH3D19, ANKRD44, CCDC91, BOK, NEO1, POU2F1, TIA1, CLMN, TMEM87A, PPFIA2, DOCK4, RDX, PALM2AKAP2, PCDH9, DENND4A, LRBA, EXOC1, C9orf85, PDE4B, HTRA1, CALD1, ERBIN, KAT2B, ASTN2, DOCK10, DIS3L2, ARID2, CALM1, PRKCSH, CDC50A, GREB1L, EPHB1, MKLN1, KIAA0930, LARP1, IRS2, FKBP5, C2CD3, SPOCK1, SETD5, BCL2, ABHD17B, ANK3, WDR70, PPDPF, SCAPER, LPGAT1, MAGI1, KMT2C, MOB3B, ASH1L, ZNF638, CRYAB, ARID5B, IL1RAPL1, STXBP3, RPS26, RALGDS, NALCN, CLU, AKAP6, CHD9, TECPR2, TRA2A, BBX, L3MBTL4, ADGRB3, SPIDR, ELMO1, CAMK2N1, MICAL3, KDM4C, LPAR1, PLPPR1, BNIP3L, ADCY5, RPL18, XRCC5, VWA8, MAP4, EEF1A1, C10orf90, KLHL32, KIDINS220, FNIP2, EPC1, PDE4D, MDM4, CSMD2, PPP1R16B, NDRG2, TRIM44, OR52I1, RGCC, KCTD3, SAMD12, AUTS2, KTN1, ADAMTS18, MAPT, PDZD2, PTEN, GAB2, N4BP2L2, GRID1, MED13, ZRANB3, BIRC6, TBCB, SSH2, MFSD11, ZNF532, ZFAND3, GPHN, REV3L, NCAM2, PTPRS, NPC1, CASK, HSPA1A, NFASC, ATXN1, FAM53C, MAPK10, MBP, SLC38A2, SHPRH, NSD3, FNBP4, HIPK2, SBF2, NAALADL2, TMTC4, DARS1, RPS16, STK3, RPRD2, ADD1, LRRC8B, MYO9B, CREB5, SCARB2, CBFA2T2, ANKRD28, HECW2, TNRC6B, EP300, ENOX1, PTPRD, ST18, DIPK1A, MTUS1, LCOR, NRDC, SMYD3, NIPBL, FCHSD2, DDX17, LIPE, NDRG1, TXNIP, ZEB2, WWOX, PCDH17, MYO9A, LAMP1, NPAS3, DHFR, GRM3, PEBP1, ADK, MTSS1, PHACTR3, SPATA6, ARL6IP5, CADM4, SYNRG, LTAP1, FOXO1, UVRAG, SEMA6A, RNF130, SIK3, PDE8A, TCF12, EVA1C, SYNE1, FBXO7, MT-CO3, ANK2, DNM3, PRKACB, GAREM1, GATAD2B, FYN, AMBRA1, MPDZ, SH3KBP1, KIRREL3, CCP110, AOPEP, MEGF9, STMN4, VRK2, TOP1, ZDHHC9, TNPO1, KCNH8, H3-3B, NAV1, DST, ATP10B, AMER2, NKAIN2, WDFY2, LSAMP, MEIS2, PCCB, SPPL3, PPP2R2B, CDC42BPA, GNAQ, MT-ND1, IMMP2L, CDKAL1, TLK2, USP54, RPS25, LARGE1, ZNF280D, PIP4K2A, SPECC1, ZBTB20, HERC4, CMTM5, MAP2K5, HNRNPU, ARHGAP21, HHIP, PLD1, AGO3, PDE4DIP, MYRF, TRIM9, PIK3R1, AGTPBP1, MAGI2, NCOA1, PDE1C, POLK, FAF1, DIP2C, HIVEP3, LDLRAD4, NOVA1, SHTN1, TBL1X, FARP2, ZBTB16, LRRC1, DNAJC6, SMURF1, NLGN1, TLE4, PTPN11, BCAS1, MT-ND3, HYDIN, PIK3C2A, ROBO1, PPP2R2A, BIN1, B3GAT1, P2RX7, AAK1, RICTOR, PKP4, UBE3C, STRN, RAB11FIP4, GNAI2, KANK1, CCNI, MT-ND2, DNM1L, MLLT10, TTC3, ZRANB2, MGAT5, RPS8, RBM6, HSD17B4, MXI1, SENP6, PCCA, LONP2, PTP4A2, CTNND2, DNAJB2, ARHGEF2, RPL23, FBXL7, SGIP1, PPP1R12B, ANAPC5, TAF15, DICER1, SLAIN1, CDH19, PCGF5, MYO10, SNX29, NFIA, SCFD2, BTBD9, PRKCA, TMEM144, ARAP2, GRIA2, KMT5C, RPS11, RAB10, CSNK1A1, NR3C1, CDK6, SPATS2, KLHL42, RPS12, SH3GL3, SLC9A9, WSB1, HSP90AA1, ZHX2, TTLL7, SNX9, STARD9, APC, KLHL24, OSBPL1A, TMEM135, ANO4, TMEM245, MAL, KIZ, DPP10, KMT2A, BLTP1, NFAT5, DOCK9, ENAH, PREX1, NCAM1, MT3

Column: 401_2021_2322_MOESM3_ESM.xlsx-Tab_7-Unnamed_42
Caption: Supplementary file3 (XLSX 1109 KB)
Genes (532): CTNND2, ABCA2, FOXN2, RBFOX2, CACNA2D3, STMN4, TXNIP, NCAM1, APOD, NIPA1, IGSF11, ANK2, SUMF1, INVS, CLDN11, PLPP2, STOX2, RPL32, ZNF536, C5orf34, QTMAN, ATP5F1E, RPS3, PDIA3, RUFY3, PLPP3, PCBP4, RPS9, CSNK1E, USP31, RPS18, HHIP, CNTN2, MTDH, SPOCK1, TSC22D4, PRR18, ARMC9, RPS16, DAP3, LRRC8D, PADI2, TMEM87A, ATP1B1, ITGB8, NCOA1, PALM2AKAP2, MT-ND1, PAQR4, ZRANB2, FA2H, SELENOP, RPL30, RNASE1, RPL34, OMG, PMP22, PREPL, SLC30A9, BCL2L14, RPS28, SYNGR2, BACE1, RPS7, RPS2, CD47, ATRX, PPIA, RETREG1, LRRC7, NFASC, SPCS2, GJB1, TAOK1, EPHB1, SEMA3B, ATP1A1, ABL1, IST1, FADS1, STAG2, SLC12A2, GJC2, UBE2D2, GRM3, SLC22A17, RPS26, RPS27A, CLU, DPYSL2, TMTC4, GRIA2, HMGB1, ARL6IP1, DPP10, DDR1, PRNP, PHLDB1, TMEM144, RPL10, CIRBP, PLLP, TTC17, HSP90AB1, S1PR5, PTN, ELOVL1, EXOC6B, TMEM123, PTPN13, RPL7A, RPL37A, JUND, CANX, LIFR, FOXO3, HS3ST5, GABARAP, NXPE3, RPRD2, PTEN, LGALS3BP, HSP90AA1, ACTG1, EFHD1, RPS20, RPL4, ABHD12, ITFG1, MAG, FAM120B, MCCC1, PCDH17, MTMR10, GPRC5B, SYT11, PLAAT3, RTN4, MT-ND4, ATP6V0B, VMP1, RPL37, FBXL20, TMEM106B, CNP, CTSD, MT-ATP6, COX4I1, MARCKSL1, TMEM125, CPEB2, APLP1, PRKCSH, PLXDC2, KLHL32, RPL41, SPAG16, MT-CO3, RPS12, SNX6, RPL5, GOLGA7, MAL, SPPL3, ADAMTS4, DAZAP2, UBE2B, ZBTB44, ADD1, TPPP, ABI2, FXYD6, POU3F3, BCAS1, RPL28, CARHSP1, CHD9, CKB, IQGAP1, RPL13, AHCYL1, NKX6-2, PHACTR3, TMED7, TIMP2, RPL15, DAB1, ARF1, RPL35, B2M, LAMP1, NUDT3, UBE2D3, NFIC, LHPP, MT-CYB, TMSB4X, MOG, PTGDS, LPGAT1, RIF1, RPN1, H3-3B, SERINC3, GDI1, NLGN1, ENAH, PPP2R2B, TTLL7, ZNF704, FCHSD2, CPD, RIN2, TSPAN15, CTNNA1, LUC7L3, COLGALT2, TF, DNER, RPS6, FAXDC2, RPS11, CBR1, EEF1A1, KIAA0930, CDH19, ZNF451, QDPR, RHOU, DYNC1LI2, AMOTL2, KTN1, UQCR11, SREBF1, RHOA, NENF, HNRNPDL, NPC1, RPSA, RASGRP3, RPS25, NUBPL, PLPPR1, SHISA4, EP300, GREB1L, CDK6, PLP1, RHOB, PLOD3, LDLRAD4, SLC31A2, SRSF11, SLC13A3, WAC, CDC42SE2, RPL11, MPC1, SOX10, NECAB1, MLLT10, KPNB1, ALCAM, CALR, ITPK1, SOX8, BBX, FYN, NFIA, CAPNS1, LGI3, IGSF8, CMTM5, ARL8A, BIN1, DHFR, ANKRD12, NDFIP1, EVI2A, APP, CYB5R3, KCNMB4, PLEKHA6, ORC4, CNDP1, CYP27A1, EEIG1, CHCHD2, INSIG1, RAB10, PDE1A, SFPQ, CALM2, PPP1R14A, CLIC4, EVI5, AMER2, RAC1, HSD17B12, OSBPL1A, CREB5, FAIM2, LSAMP, ACSL1, PPFIA2, ENPP2, MYO10, TMBIM6, ARAP2, SLC48A1, FTL, OPALIN, CLMN, RPL38, NDRG1, FAU, EMC10, RPS4X, SERINC1, ABCA8, REEP3, HEPACAM, KCNH8, TTYH1, DICER1, MYRF, HNRNPK, PTK2, CSDE1, CHCHD3, ERBB3, ST3GAL5, RTN3, HTRA1, DNM3, GNAI2, MT3, CADM4, RPS19, PKP4, DYNLL1, PRRG1, SPARC, GAPDH, PLEKHB1, ZDHHC17, RPS24, COL4A5, GDE1, RNF13, TMEFF2, FBXO7, AP3B1, KIF2A, ENOX1, RPL3, DYSF, ANK3, SEC62, GLDN, TRIM9, RPL36, NDRG2, WSB1, EIF1, UBL3, SCARB2, CDKN1C, MIGA1, SLC44A1, TMEM245, TUBB4A, CDC50A, GNAI1, ABHD17B, AUTS2, PRKCZ, PICALM, XPO5, NAV1, RPL13A, ARL6IP5, SCD, MT-ND2, ATP5ME, SMURF1, GPSM2, MAP2K5, EXOC1, PRKACB, SGK1, COPA, IPO13, RPL23, SLC38A2, CD9, CARNS1, SLCO1A2, TNPO1, KLHL24, TSPAN3, TPT1, MID1IP1, GPR37, TPPP3, NIPBL, RPS14, CCNI, CNDP2, GNAS, PTMA, SEMA6D, CD82, LAMP2, VWA1, LRRC8B, OSBPL9, RPL19, CLCN3, TBCB, CPNE2, PTP4A2, AGO2, MDGA2, SELENOW, CRYAB, PPP2CB, MBP, ENPP4, CADM1, SVEP1, PPP1R16B, BABAM2, OLIG1, RPS8, ZDHHC9, SMOC1, CCP110, RDX, CAMK2N1, SCD5, FAM124A, RPL27A, PEBP1, ATP6AP1, GNAO1, RPL18, RPS23, RPLP2, ATP9A, RALGDS, SEMA6A, ENDOD1, LITAF, RSF1, SPTBN1, MEGF9, TGOLN2, WASF2, PBX1, TALDO1, CD81, HIPK2, GIGYF2, RHOG, GPI, PIAS1, EDIL3, BTBD3, SIRT2, UBB, RAP1A, ATP5MC2, DNAJB2, RPLP1, ARIH2, ACSL3, CLDND1, NFATC3, MXI1, GALNT13, SAR1B, MT-ND5, NBEAL1, STXBP6, RYBP, FTH1, SFT2D1, RPL26, GPM6B, UBR1, TM7SF3, SARAF, OLIG2, PGRMC1, ANO4, DDX17, CERS2, MT-CO1, R3HDM2, ADORA1, FSCN1, ANAPC16, HECW2, RPL21, DENND4A, HSD17B4, ZNF281, LPAR1, MTMR7, KIRREL3, RPL23A, SAMD4B, PSMC2, GRID1, SUN2, LARP6, ACTN4, MT-ND3, PARP1, RHOBTB3, PHYHIPL, LMTK1, SREBF2, ZCCHC24, THBS2, TMED10, H3-3A, RPS15, PSAP, LARP1, UFL1
